Source: Rummagene, which extracts columns of genes from supplementary tables. Genes are given as human symbols even where the study used another organism, and not in the table's order.

Genes (11): STMN1 MUC2 MUC6 THBS2 EGFR S100A4 MUC4 MUC1 PSCA GPC1 MUC5AC
Column: v1.xml-Table_2-Unnamed_0

Paper: PMC7956058
